Gene lists read by software from the paper's tables and supplementary files (Rummagene). Names were converted to human gene symbols, whatever the organism studied; row order is not kept.

Genes (25): ADH5, FAM20B, NUDT9, DTX3, ME2, CYB5R1, PDE12, PARP9, ALDH5A1, PARP14, CLPB, MACROD1, SIRT1, CTBP2, MAP2K4, ACTR3, ADPRS, DTX2, CTBP1, DTX3L, NAGK, FN3K, PARP12, ALDH2, OARD1
Column: CB-007-D5CB00176E-s005.pdf-0-Unnamed_1

Paper: PMC12679546
